Source: Rummagene, which extracts columns of genes from supplementary tables. Genes are given as human symbols even where the study used another organism, and not in the table's order.

Genes (653): BTNL8, MRC1, PTGER2, FOSL1, CD38, NOS2, P2RY14, CLIC3, HLA-DOB, FGF2, CTSZ, RRAGD, CD96, CD48, MBP, HSD11B1, BTN3A2, C1orf54, LMNB1, ITK, SELP, EIF1, DAZAP2, ARHGAP25, EIF4A1, LGMN, DACH1, CD151, CHRM3, CENPF, KIR2DS4, HAVCR1, ST8SIA4, INPP5F, RAET1E, HIGD1A, P2RX5, CCNB1, RAB1A, FCRL1, CEBPA, CFP, CREB5, RPS9, CCL14, METRNL, XPO6, DUSP6, FSTL1, P2RY10, CRTC2, ASGR2, CD86, RAE1, IKZF1, CXCL1, CALD1, THUMPD2, AHSA1, ABCB1, BCL11B, CYP27A1, IRAG2, LTC4S, TREM1, CFHR3, DBNL, PKD2L2, CCR7, CD79B, LAIR2, ANK1, CRTAM, SH2D6, IL17A, FGF18, IGF2, IL17C, ZCCHC2, CTSG, KIR2DS1, CDA, IL10RB, AKNA, CDC25C, KIF11, RNASE3, NME8, KLRC1, DLEU7, IARS1, GPRC5C, CPM, INKA2, S100A12, SLAMF9, GNG7, HS2ST1, GPT2, DUSP2, F11R, IL17RE, CEACAM8, AKT3, PDIA4, HEY1, ADRM1, ICAM2, PDE6C, NFATC2IP, PTGIR, CD300LF, CCL4, CD3E, HELLS, CXCR6, MYL6B, STEAP4, PLEK, PILRA, GEMIN6, SP100, DOC2B, UBASH3A, DRC2, CD83, IL21R, CCR9, CNR2, RTKN2, ITGA9, CTSD, CCR2, TNFRSF10C, NR4A3, ITGA2B, GREM2, PRDX1, IVNS1ABP, BTN2A2, GMPR, GZMA, CCT6B, IL17RA, CLEC7A, ADAMTS3, AXL, CCL23, LRP1, MAGED1, TRAF3IP2, ITGB4, DGKH, ABTB1, PDE4B, DAPK2, SLC25A37, ENTPD5, CCL3L1, ALDH3A2, B3GALNT1, NUF2, CD180, KANK2, CD2, CR2, PROK2, KRT86, HLA-E, FCGR3A, RAB38, MNDA, CSTB, HS3ST1, CD52, GLS2, B3GALT2, CD53, CD1D, NRP2, TXNIP, C5orf15, CD300LB, CD19, KIR3DL2, GZMH, GRIN1, CRYBB1, ALOX15, VNN1, CSNK2A2, CDC7, FCRLA, SLC35B3, SYNM, MMP12, LILRA5, TMPRSS3, CLEC10A, TIGIT, CCL3L3, CXCR2, APOBEC3A, CD33, C1GALT1C1, ITGAL, DNAJC12, PIK3IP1, SIGLEC5, MFAP3L, FCGR1A, MC5R, BST2, ESCO2, PDPN, CSF1, RRP12, ITIH2, CBX6, GPR25, COL5A3, FPR2, RPS7, STAP1, PRSS23, CD3D, HTR2B, KRT80, KLHL7, IGFBP5, AMPD2, CDH3, C1QB, RGS16, DAXX, GRB2, ANKRD22, BIRC5, PSMC4, FST, MPZL1, FZD2, PTGES2, KNTC1, HRH1, GFPT2, LCORL, F12, CFL1, C5AR2, HLA-DQA2, C2CD4B, ASB2, IGSF6, CD47, ADAMTS12, PDCD1, CSF3R, CDK5R1, ATP6V1A, CD109, SPCS3, LAMP2, CD7, TAGAP, SELE, LGALS1, STAB1, NPL, COL23A1, GPR18, PNPLA6, FRAT2, IFT80, SERTAD2, KIR2DL1, LRRC32, NCR2, AHCYL2, FABP5, CYBB, VCAM1, SIGLEC9, BCL2L1, PHRF1, ACADM, BACH2, GASK1B, SLA, CXCR1, THBD, EMP1, SRA1, PHLDA1, METTL21A, CSF2, FTL, LRRC42, TYRO3, PLAU, L1CAM, FCN1, ST3GAL6, MMP25, YBX2, IL17F, CD200, CLEC1A, CA2, KIR2DS2, GBP3, RPS24, CCL18, SLC6A4, LDB3, GPR27, GATA3, DEPDC5, MS4A1, FUCA1, ATP5F1B, CAPG, ACTG1, ABCD1, CHST15, CMA1, TREM2, AHCYL1, EMP3, FRMD4A, RBMS3, TREML1, CD4, ARHGAP15, BIRC3, CCL1, PNOC, EGR3, MICA, CD84, SNURF, MMD, RGS1, ELMOD3, SKAP1, DLL4, ALCAM, PDCD1LG2, RCSD1, NOTCH3, GSTA4, TBX21, GATA2, OGT, MPL, CCL13, LILRB5, FOSB, ENG, SIGLEC7, CLIC2, FABP1, PARVG, RNASE2, ZAP70, UBD, CD40, IL17RC, CCL5, MARCO, GNLY, CD69, ANXA5, KLRF1, CCL26, ARL1, PTGS2, HLA-DQA1, CD72, PQBP1, CAPZA1, CSTA, MS4A2, CHST12, CYP27B1, RNF141, GPR183, KLRG1, GIPR, ATP5MG, ADAM28, PSAP, DDX17, AQP9, CLEC4A, ENC1, CAMTA1, PTRH2, BLK, BCL2, KIR2DS5, OSBPL1A, BRIP1, LAMP3, ABCA1, CCL21, GPR137B, ABAT, HDAC9, AIM2, NCAM1, IDH3A, CDHR1, HDC, MMP15, MICAL3, DYRK2, CD302, KLHL21, FUT5, ALDH9A1, TNFRSF6B, CDC5L, FCGR2B, RETREG1, SAV1, COL4A4, CEACAM3, RAB27B, HSPB6, AKR7A3, AIF1, EIF3M, TRAT1, ACP5, FADD, HUNK, CCNA1, AMT, ICAM3, CTBS, PDCD6, DAB2, CETN3, NCF1, CTSS, IL5RA, CD6, RPL37A, CD36, GAB3, HSPA6, HDGFL2, CREB3L4, RNF125, ITGA4, MAPK7, C2CD4A, C1orf162, CCL20, SIGLEC10, MGAM, DCAF12, IL26, HNMT, IL12A, CD70, ETS1, TACSTD2, LAMC1, DPYD, FURIN, CD68, DPP4, ADGRE1, FCRL2, MAN1B1, GATM, TNFRSF17, S100A8, TMED2, TNFRSF1A, CYRIA, CCDC88A, HAL, CLEC5A, CD14, CSF1R, SDCBP, SLC18A2, ADAM8, DAPK1, SH3KBP1, CD207, EXO1, CNPY3, CNR1, MS4A6A, CD209, CD101, NRP1, ZEB2, MAK, KRT23, CD27, CXCR4, IL2RB, CD3G, S100A9, DUSP14, GNAI1, KIR3DL1, CD59, LCK, SIT1, SPIB, CYTH1, ATIC, KIRREL3, HSPA4, TIMM13, FZR1, SAMSN1, STAC, MICB, OFD1, PTGDR2, RUBCN, IL23A, PORCN, CSE1L, FCRL5, S100A4, ADGRE3, FOXP3, TSLP, RETNLB, MSRB1, MDH1, HK3, GABARAP, LST1, HOXA1, GPX1, ITGAM, CSF2RA, ALDH1A2, TNFAIP2, TRAF1, CD37, HVCN1, MARCKSL1, SELL, LONRF3, NCR1, VNN2, FFAR2, SIRPA, RDX, NKG7, ISM2, TNFSF14, RALB, FCAR, TNIP2, CLEC17A, TMBIM6, FCGR2C, FBXO30, ASGR1, ERBB3, CPA3, FCRL3, TLR8, IL4R, EVI5, IRF1, PRC1, IL18BP, BBS12, EXOC6, GPR65, BST1, PSAT1, CTPS1, KIR2DL3, KIR2DL2, HIVEP2, DHFR, B3GAT1, FUT4, DYNLL1, BASP1, IL32, CRTC3, TREML4, FN1, IL3RA, CD8A, CNPY4, BCL6, SLC7A7, PELO, PLA2G4A, DAB1, GZMK, CDH2, COX7A2L, MLST8, CLEC9A, FERMT3, C1QC, LIPA, SEC14L1, NUCB2, SIGLEC8, ADA2, GPSM3, KDM4C, MINPP1, CSRP2, TOGARAM2, SLC15A3, ATP5F1A, DLC1, MOCOS, TEX264, UPP1, RHOA, NIBAN3, FASLG, DDX55, FES, UPK3A, CDK5, CREB1, SPP1, SMCO4, CLEC4C, IGF1, RYR1, CLTB, CASP5, NAA16, WNT5B, CARD8, FCGR2A, ATP6V1B2, TCL1A, CD22, FPR1, ACTR3, ILDR1
Column: Table2.docx-0-Metagene
Caption: Click here for additional data file

Paper: PMC8846385
